Source: Rummagene, which extracts columns of genes from supplementary tables. Genes are given as human symbols even where the study used another organism, and not in the table's order.

Genes (555): ABCE1, ACAA2, ACO1, ACTN1, ACTN4, ACTR1A, ACTR3, ADA, ADAMTS13, ADK, ADSL, ADSS2, AHCY, AHNAK, AIMP2, AKR1A1, AKR1B1, ALDH16A1, ALDH7A1, ALDOA, ALDOB, ALDOC, ANGPTL4, ANP32B, ANPEP, ANXA4, ANXA5, ANXA6, AP1G1, AP1M1, AP2A2, AP2B1, APEX1, APLP2, APMAP, APRT, ARCN1, ARF4, ARHGAP1, ARHGDIA, ARHGDIB, ARPC2, ARPC3, ARRDC1, ASS1, ATIC, ATL3, ATP1B3, ATP5F1A, ATP5F1B, ATP6V1A, ATP6V1B2, B2M, B3GAT3, B4GAT1, BCAT1, BCHE, BLMH, BLVRA, BMP1, BROX, BSG, BTD, BUB3, C1QBP, CALR, CALU, CAND1, CANT1, CAP1, CAPN1, CAPN2, CAPZA1, CARS1, CAT, CBR1, CCN2, CCT2, CCT3, CCT4, CCT5, CCT6A, CCT7, CCT8, CD109, CD59, CD81, CDC42, CDH2, CDH5, CDK1, CFL1, CHID1, CHST14, CLEC11A, CLIC1, CLIC2, CLIC4, CLSTN1, CLTC, CLU, CNDP2, CNP, CNTN1, COL1A2, COL5A1, COL5A2, COL6A1, COL6A3, COLGALT1, COPA, COPB1, COPE, COPG1, COPS2, COPZ1, CORO1B, CORO1C, COTL1, CPA4, CPNE1, CPNE2, CRTAP, CS, CSE1L, CST1, CST3, CST4, CTNNB1, CTNND1, CTSA, CTSB, CTSC, CTSD, CUL4B, DAG1, DARS1, DCTN2, DDX1, DDX5, DERA, DHX15, DIPK2A, DNAJA2, DNAJB11, DNM1L, DNPEP, DPP3, DPYSL2, DPYSL3, DSTN, DTD1, ECE1, ECM1, EDIL3, EEF1D, EEF1G, EFEMP1, EFTUD2, EHD1, EHD2, EHD4, EIF2S1, EIF2S2, EIF3A, EIF3B, EIF3D, EIF3E, EIF3H, EIF3L, EIF3M, EIF5A, ENG, ENO1, EPHA2, EPRS1, ERP29, ERP44, ESYT1, ETF1, F10, FARSA, FARSB, FASN, FDXR, FH, FKBP1A, FKBP4, FLNA, FLNB, FMOD, FSTL1, FTH1, FTL, FUCA2, G3BP1, G6PD, GAA, GALNS, GALNT2, GALNT7, GANAB, GAPDH, GART, GBA1, GDF15, GDI2, GFPT1, GGH, GLB1, GLOD4, GMPS, GNA11, GNB1, GNPDA1, GOT2, GPI, GRN, GSN, GSS, GSTM2, GSTO1, GSTP1, HARS1, HEXA, HEXB, HHIP, HNRNPA2B1, HNRNPA3, HNRNPC, HNRNPD, HNRNPU, HNRNPUL2, HPD, HPRT1, HPX, HSP90B1, HSPA4, HSPA9, HSPB1, HSPD1, HSPE1, HSPG2, HSPH1, HTRA1, HTRA3, HYAL2, IARS1, IDH1, IDUA, IGLL5, ILF2, ILF3, IMPDH2, IPO5, IQGAP1, ITGA3, ITGA6, ITGAV, ITGB1, ITGB3, ITIH4, KARS1, KIF5B, KPNA2, LAMA4, LAMA5, LAMB1, LAMC1, LAMP2, LAP3, LARS1, LDHA, LDHB, LFNG, LGALS3BP, LIPG, LMAN1, LMAN2, LMNA, LOXL2, LRP1, LTA4H, LTBP3, LTF, MACROH2A1, MAGOHB, MAN1B1, MAN2A1, MAN2B1, MAT2A, MCAM, MCM3, MCM6, MCM7, MDC1, MDH1, MDH2, ME1, MELTF, MFGE8, MGAT2, MINPP1, MME, MMP1, MMP2, MTHFD1, MVB12A, MVP, MYCT1, MYDGF, MYO1C, MYOF, NAGLU, NANS, NAP1L1, NAP1L4, NARS1, NCKAP1, NIBAN2, NID1, NME1, NPEPPS, NPM1, NQO1, NRP1, NRP2, NSFL1C, NT5C2, NT5E, NUCLEOLIN, OAF, OGN, OLA1, OTUB1, P3H1, P4HB, PA2G4, PAICS, PARP1, PCNA, PDCD6, PDCD6IP, PDIA3, PDIA4, PDIA6, PEBP1, PECAM1, PEPD, PFAS, PFKP, PFN1, PGD, PGK1, PGLS, PHGDH, PIP, PLAU, PLBD2, PLEC, PLEK, PLOD1, PLOD2, PLOD3, PLS3, PLTP, PNP, POFUT1, POGLUT3, PPIA, PPIB, PPIC, PPP1CB, PPP2R1A, PRCP, PRDX1, PRDX2, PRDX3, PRDX6, PRIM2, PRKAR1A, PRKCSH, PRKDC, PROCR, PROS1, PRSS2, PRSS23, PSAP, PSMA1, PSMA2, PSMA3, PSMA4, PSMA5, PSMA6, PSMA7, PSMB1, PSMB2, PSMB3, PSMB4, PSMB5, PSMB6, PSMB7, PSMB8, PSMC1, PSMC3, PSMC4, PSMC5, PSMC6, PSMD1, PSMD11, PSMD12, PSMD13, PSMD14, PSMD2, PSMD3, PSMD4, PSMD5, PSMD6, PSMD7, PSMD8, PSME1, PTBP1, PTGFRN, PTPA, PTPN11, PTPRF, PTX3, PXDN, PYGB, QSOX1, QSOX2, RAB1B, RAB5C, RAB7A, RACK1, RAN, RARS1, RCC1, RCN1, RCN2, RDX, RECQL, RNH1, RNPEP, ROBO4, RPL10A, RPL12, RPL17, RPL18, RPL19, RPL4, RPL5, RPL7, RPL9, RPLP0, RPS13, RPS14, RPS16, RPS2, RPS20, RPS24, RPS3, RPS6, RPS8, RPS9, RRM1, RSU1, RTCB, RUVBL1, SCFD1, SDCBP, SDF2, SDF4, SEMA6B, SEPTIN7, SERPINB2, SERPINE1, SERPINE2, SERPINH1, SFPQ, SHMT2, SLC3A2, SMPD1, SMS, SPOCK1, SPP2, SPTAN1, SPTBN1, SSB, SSRP1, STIP1, STOM, SULF2, SUMF2, TF, TFRC, TGFB1, TGFBI, TGM2, THBS1, THBS4, THOC2, THOC6, TIE1, TIMP1, TIMP2, TINAGL1, TKT, TLN1, TNFSF15, TOR1B, TPP1, TPP2, TRAP1, TRIM28, TSKU, TSN, TSPAN14, TSPAN4, TUBA4A, TUBB, TUBB4B, TUBB6, TUFM, TWF2, TXN, TXNDC17, TXNDC5, TXNL1, TXNRD1, UCHL1, UGGT1, UNC79, USP14, USP5, VARS1, VAT1, VCL, VDAC1, VIM, VPS26A, WARS1, WDR1, WDR77, WDR82, XRCC5, XRCC6, XRN2, YBX1, YWHAB, YWHAE, YWHAG, YWHAQ, YWHAZ, ZG16B
Column: pone.0310735.s006.xlsx-Hoja1-Gene_names

Paper: PMC11426460
